Source: Rummagene, which extracts columns of genes from supplementary tables. Genes are given as human symbols even where the study used another organism, and not in the table's order.

Genes (6): CTNNB1, EGFR, EP300, HSP90AA1, SRC, TP53
Column: v1.xml-Table_3-Target

Paper: PMC13520968
